Source: Rummagene, which extracts columns of genes from supplementary tables. Genes are given as human symbols even where the study used another organism, and not in the table's order.

Genes (12): GLDC, CTH, ASNS, CBS, ATP5IF1, UROC1, FBP2, PCK1, PSAT1, TKFC, DDO, TGDS
Column: worm-1-66.pdf-7-Mouse

Genes (9): SCD, ACSF2, HACL1, ECHS1, MCEE, CROT, PHYH, ECI2, ACLY
Column: worm-1-66.pdf-8-FABP4

Genes (8): ACOX1, ACAA2, ACOXL, HSD17B4, HSDL2, MBOAT1, SCP2, FAR1
Column: worm-1-66.pdf-9-Mouse

Genes (10): BACE2, CYP17A1, DHRS4, CTSD, PRCP, CYP46A1, RDH12, DHRS1, CPVL, CTSA
Column: worm-1-66.pdf-10-Unnamed_2

Genes (9): ABCC1, EP300, ABCB11, BACE2, CTSA, TAP2, ABCC12, LONP2, HPGDS
Column: worm-1-66.pdf-11-Mouse

Genes (55): RDH12, TGDS, LONP2, CTSA, ASNS, TAP2, GLDC, EP300, DHRS4, CKM, ECI2, CTSD, DECR1, BACE2, ACLY, FBP2, CROT, CYP17A1, HPGDS, CTH, HACL1, SLC27A4, SGPL1, PHYH, ACOXL, SPTLC1, ABCC12, ACAA2, SCD, CYP46A1, PSAT1, FABP4, DDO, SLC25A31, HSDL2, ABCB11, PCK1, ABCC1, SCP2, ATP5IF1, FDPS, CBS, ECHS1, CPVL, DHRS1, MCEE, ACSF2, MBOAT1, UROC1, ACOX1, HSD17B4, FAR1, TKFC, SPTLC3, PRCP
Column: worm-1-66.nxml--Mouse_homolog
Caption: have enlarged lipid stores.18 Consistently, we find an array of proteins (Fig. 1 and **Table 1**)  Table 1. NHR-49 affects abundance of metabolic enzymes. Quantitative proteomics was use to identify the differentially expressed proteins in L4 stage nematodes treated with nhr-49 RNAi compared to empty vector controls. Among the total number of identified regulated proteins a subset is shown. The log2 ratios indicate less or more abundant proteins after RNAi against NHR-49. See Fredens et al. for details.15CBSPSAT13-PGDHTHA1ASNSUROC1CTHGLDCDDODAKTGDSPEPCK1FBP2SLC25A31ATPIF1AACS1CKMSLC27A4L-ACBPFABP4SCD1CROTACSF2MCEEPCXACLYECI2ACAD12ECHS1PHYHHACL1PECIDECR1ACOX1ACOXLMFE2HSDL2HSD17B4SCP2ACAA2FAR1MBOAT1SPTLC1SPTLC3SGPL1FDPSDHRS4DHRS1HSD16B6RDH12CYP3A11CT033759.1CYP17A1CYP46A1BACE2CPVLCTSAPRCPCTSDLONP2TAP2EP300ABCC1ABCB11ABCC12HPGDS

Paper: PMC3670175
